Source: Rummagene, which extracts columns of genes from supplementary tables. Genes are given as human symbols even where the study used another organism, and not in the table's order.

Genes (15): ACVR2A, APC, AXIN2, B2M, BAX, BMPR2, E2F4, EGFR, IGF2R, MSH3, MSH6, PRDM2, PTEN, TCF7L2, TGFBR2
Column: bjc2015281a.nxml--Gene
Caption: (35.1%) microsatellite sequences were also frequent. The remaining genes presented a mutational frequency <30% (**Table 2**)  Mutational frequency of the target gene microsatellite sequences according to tumour location in the Lynch syndrome MSI-H test (Porto) seriesACVR2ATGFBR2EGFRBMPR2 (A)11E2F4MSH3BAXTCF7L2BMPR2 (A)7PRDM2MSH6IGF2RB2MAPCPTENAXIN2

Paper: PMC4647680
